Paper: PMC10933475
Source: Rummagene, which extracts columns of genes from supplementary tables. Genes are given as human symbols even where the study used another organism, and not in the table's order.

Column: 41420_2024_1892_MOESM1_ESM.pdf-0-CNN1
Genes (91): FLT3, COL4A1, SIX2, MAP6, ADGRL2, BDKRB1, JPH2, EBF3, CECR2, OSBPL6, CDH2, DAB2, OR2G6, ANXA6, CYFIP2, DACT1, THBS2, PDZK1, UNC5A, PLCG2, SLC25A31, CD82, CHL1, NTSR1, KCNQ1, SHE, CERS4, NDRG2, KRTAP5-1, ERH, PAX2, FBXL16, SIM2, SNX10, RBPMS2, PODXL, PRSS35, MORN4, PSG1, PTH1R, ADAMTS7, RETREG1, N4BP3, LPAR3, DPY19L2, LRRC32, ZNF697, CA4, PSG11, C3, CREB5, PSG4, RNASE3, ARHGAP23, ABCB5, EPM2A, STOX2, FGR, B3GNT2, SRCIN1, CAMK4, PAPPA, DBH, FGFR1, ANTXR1, NTRK1, DRC11L, SLC9A9, LAYN, THBS1, TLR2, TNFRSF13C, VNN2, PSG2, COL12A1, IL10RA, SIX3, SLC17A3, PCYT1B, ANKRD1, CRYAB, AFP, TMEM229B, GSG1, BOC, VCAM1, MATN2, PHF21B, HPD, SERPINB10, ILDR2

Column: 41420_2024_1892_MOESM1_ESM.pdf-0-TMC5
Genes (90): CFHR1, ARL5C, C1orf21, MUC4, POMGNT1, SLC2A3, SAA4, ADAD2, IKZF3, EPS8L1, TSSK6, GPR87, AIM2, ADGRV1, MDFI, EGFR, PIGR, NRXN2, CD79A, IL1R2, C1orf210, MUC16, TMEM200C, SYNPO2L, TMC4, ADGRG2, BSPRY, ABO, TBC1D30, FAP, CFAP47, ERP27, ZNF467, ATP10A, EGLN3, PLCB2, IL13RA2, BICDL2, ALOX5, PDX1, PRR15, TMEM239, TSHZ1, SH2D1B, EPHA1, MMP13, TSPAN1, DAPP1, FBN2, WNT7A, DUSP6, ACOX2, TMEM125, CREG2, MKX, HGD, MYBPH, DTX4, CYP2C18, NMU, TJP3, SVOPL, ST14, ZBED2, HAS2, RASSF9, GNGT2, ST8SIA4, ANKRD22, MAP7D2, HLA-DRA, ADAM28, WBP2NL, TLDC2, FAM111B, SEC61G, BAG5, CD244, SCNN1A, MAFB, CHIA, CALB1, CYP24A1, ZNF705G, WNT9A, GUCA1A, RP1, FGF9, PTAFR, SHROOM2

Column: 41420_2024_1892_MOESM1_ESM.pdf-0-MCMDC2
Genes (90): PLEKHA4, TLE4, IGDCC4, C19orf18, EGR1, LHX2, RHBG, IFITM1, MORN3, TENT5C, BST2, ZC4H2, AK7, STARD5, PTGIR, GLT8D2, KLF13, PKD1L2, SLC23A1, CNNM1, TRIM50, TRPC4, FOLR3, PLPP7, PTGS1, EEF1A2, MACROH2A2, FAM124A, AGPAT4, FMO5, SLC22A11, ADAP2, TMCC2, ANKRD34B, NLRP7, CDKN1C, GLI1, PCDHB14, ATP1A2, GYG2, GLDC, RGS7, DNAI7, PRPH, ZNF214, SLC30A3, FUT2, BMP2, BEND7, KISS1R, GSTO2, DMBX1, TPPP, LRRC32, LYZL2, RTN4RL1, ELL3, ADAMTSL4, ULBP1, NLRP10, RPS6KL1, PLPPR3, DDO, LEMD1, HPGD, CCBE1, TMEM200B, BAIAP3, ASNS, RNF32, MSMB, ATP2A3, ECM2, ZNF750, GDF15, ARHGAP44, SLC6A14, KCNH2, SGK2, ZNF610, GNG7, NFE2, ELOVL3, GPR137B, STAT4, DNAI4, AKAP14, CES4A, IL17C, COL9A3

Column: 41420_2024_1892_MOESM1_ESM.pdf-0-TMTC1
Genes (90): TNFRSF11B, SESN3, TMEM163, NIBAN1, CSRP2, IGFBP4, SACK1F, MARCO, SAA1, TNC, ANGPT1, GPRASP3, ZNF100, AASS, CXCL10, CYP7B1, GKN1, CLMP, FAM184A, IL17D, HMGA2, TRIB2, SGPP2, PLCL2, NR2F1, SCNN1G, TCP11, KRT77, CCK, SOX7, NEK3, TMEM198, PDE6H, LAPTM5, PLAAT1, RNF212, TNFAIP3, LRRTM4, NRG2, ZNF93, TNFRSF8, LCP1, RAMP1, COLEC11, NFAM1, KCNB1, ST3GAL6, KCNH8, XAGE2, SERPINB3, SLC16A9, MAGEA8, ZNF385D, NNT, ADGRV1, SFTPB, FOXI1, SPHK2, PLBD1, ICAM2, ADAMTS3, SLIT2, LRRCC1, MCTP2, PADI1, CCN3, GAL, DISC1, ANKRD7, ASB2, KL, CYP3A7, ACSL5, ZNF354C, ACTG2, CHRM3, TMEM158, FMO4, VSIG2, SIX2, M1AP, KRT1, GPR63, TCF7, ALOX5AP, PDLIM4, NKX2-1, DCDC2, HSPA4L, FAR2

Column: 41420_2024_1892_MOESM1_ESM.pdf-1-PRR26
Genes (90): SARDH, TIE1, NPL, SLC7A5, SLC22A15, KCNE4, ARL5B, SLCO4C1, ATP2A3, ACTR3C, MYL9, SHC4, DHRS9, KCNQ4, CYBRD1, LIMCH1, BCL6B, FAM124A, AMOT, EBI3, MGAT1, PHOSPHO1, ANKRD7, PSG6, HNF4A, SLC25A27, LRP3, CYP39A1, ELOVL3, LRIG1, KRT17, FAM20C, ZSWIM5, LPAR1, ELFN1, PRCD, WNT5A, ZNF704, SLC4A4, TSPAN12, MAPK4, EVI2A, BACE2, IGDCC3, HUNK, SLC2A5, TRPM6, PCDHB15, CA2, IL7, PDGFD, MDGA2, MRAS, CNGB1, FOLR3, TMEM163, RENBP, SPNS3, MSI1, AKR1C1, PIK3R5, B3GNT7, PARP11, LRRC36, LRRC63, CMTM2, NKD1, ONECUT1, GMNC, SIPA1L2, PRODH2, ELAVL2, FAM78A, FOSB, ITIH3, ERICH5, KIF5C, MUC17, GPR171, TMEM171, PLA2R1, TMEM121, REEP2, GYS2, HECW1, LIX1L, SLC22A17, ROBO3, TSPAN7, ACSM1

Column: 41420_2024_1892_MOESM1_ESM.pdf-1-PAPPA2
Genes (88): ENPP3, CTNNA2, SACK1F, SLC22A31, NCF4, SLC10A2, HOXC11, GHRHR, ADH1C, SERPINB4, KLRC1, KCNG4, WDR87, JPH1, IGF1, ANOS1, TUB, ERMN, WFDC10B, CRABP2, ENPP2, KRT13, GDPD2, EPHB3, SLC2A7, CYP4F3, CD226, OLFM4, RSAD2, HCAR1, CFAP161, RAP2B, FOXA2, ST8SIA6, GLI3, HCAR2, CR2, EFEMP1, CST6, PPP1R14D, AQP5, MAL2, COX6B2, HHIPL2, MYCL, CDH17, CHCT1, VOPP1, PECAM1, WNT16, TMEM176B, FOXP2, TXNDC2, TMEM156, LUC7L3, MERTK, ASB12, HABP2, LGALS7B, IQANK1, EFCAB8, ALOX15, AIF1L, ADGRF4, FBXO27, DUSP2, CXCR6, KLHL11, VIL1, CLIC2, OPHN1, TCN1, LRP1B, SDR16C5, SGPP2, MAG, SULT2B1, LPAR5, EPCAM, TNFSF9, OR2AT4, SYK, GFRA2, MAGEA6, SLFN11, LUM, KCNQ3, KHDRBS3

Column: 41420_2024_1892_MOESM1_ESM.pdf-1-KCNAB2
Genes (91): WNT5A, RNF183, FAM133A, HBE1, BIN2, POF1B, IRX2, AKR1C1, FOXF2, CYP4F11, CLGN, EGF, ACSM1, RPH3AL, ARC, ENDOV, IRF7, GPR20, CD19, CBX8, SLC5A10, EXD3, AKR1B10, EFCC1, RGS9, CIMAP1C, TMOD2, ADHFE1, ANXA1, MOGAT1, ODAD4, MAP1LC3C, TNNC1, PODNL1, PDZD7, RAET1E, FRS3, P2RX7, MPP1, ZNF30, PCED1B, ZNF597, OLFML2A, ADGRA2, SLC12A5, ZNF287, EPSTI1, CSRP1, ECM1, RDH12, KCNQ1, ISL1, ZNF446, ABCA7, MED12L, SARDH, CABYR, SPATA6, CATIP, MDGA1, SPMIP6, GATA5, CCDC74B, LRRN2, FLRT1, OSBPL5, RPRML, LY9, FAM78A, TNFRSF14, PAQR9, RAB26, ZSCAN4, CHAC1, PLAC1, RASA4, ZNF382, SACK1E, CRIP1, MME, TMEM98, EPHB3, SPINK5, MAPT, IL11, TRPV2, HPN, ENHO, EFHD1, AGBL2, CATSPER2

Column: 41420_2024_1892_MOESM1_ESM.pdf-1-EGR4
Genes (90): TNIP3, MTFR2, ANTXR1, DSEL, CAMK2N2, CXCL6, B3GALT1, LYPD1, DHRS2, KRT5, EVA1A, ZIC5, SLCO4A1, CIART, ADGRF1, KRTAP3-1, RAG1, THBD, MMP16, TFRC, SLC1A6, TPM1, HOXA2, SSTR2, PDE8B, DISP2, KCTD14, OXNAD1, SAA4, TMPRSS2, LRRC8C, SRSF8, ASPNAT, PAG1, ST3GAL5, NRROS, PIP, RPL27A, VIPR1, RERG, WNT11, PI3, BIRC3, TGM2, ENOX1, GUCY1A1, KLHDC8B, ZNF385B, FKBP7, GPR31, KRT23, COL27A1, COL6A1, SPRR2B, NR3C2, ZFP28, FDCSP, ADAMTS12, DUSP7, ENPP1, SLC16A10, CARD16, EYA1, GJB2, SPOCD1, LOX, PTGER4, EVC, SULT1C2, FSTL1, CDC25A, GBP1, MYB, DGLUCY, B3GALT6, CALML5, PANX1, SLC35G2, LPO, SSTR4, DACH1, FST, CXCL11, FAM170A, LRIG1, PTPRG, EDN2, TRPV4, SLC15A1, MFHAS1

Column: 41420_2024_1892_MOESM1_ESM.pdf-2-GNG12
Genes (91): KCTD4, ABCB1, IGFL2, AQP11, EDN2, DUSP8, SH3RF3, SLC46A3, FGF22, DPF3, DIRAS2, CCDC170, GCNT4, PGRMC2, SRRM3, CPNE9, SHC2, PRB1, UNC13A, SLC26A7, CLDN2, ACSM5, SLC52A1, PTPRO, SLC7A8, CLMP, IPCEF1, SPP1, FILIP1L, OLFML2A, C4BPB, PLA1A, TNFRSF1B, KCNN1, AADAC, NTNG2, RAB32, OGDHL, ENTREP1, PTPN7, FYN, TCF7L1, CITED4, MCFD2, C3orf80, ARHGAP31, MDGA1, CD1D, NOD2, CBX2, TLN2, MCTP1, PLK2, CPQ, GSTM1, SYNGR1, KAZN, CASQ1, PDE7B, MAP1B, FLG, TPSG1, CDKN1C, PDGFB, OLFML1, HTRA4, GPR179, PPP1R3A, SERPING1, ZEB2, POPDC1, GLDC, FAM78B, FBLN5, DIP2C, ATP6V0A4, RBP7, GLP2R, ADAMTSL4, APOC1, FAM131B, DAND5, ALOX5AP, NRG2, EBF4, TRAM1L1, IL6, MMP9, FSTL5, C1QTNF4, DNAJC6

Column: 41420_2024_1892_MOESM1_ESM.pdf-2-IFITM1
Genes (89): TENM1, ITGA2, HLA-DRB5, RTL9, GJB2, CYP26A1, VCX3B, OR2B2, NT5E, ALDH1L1, LRP10, MUC13, CYP27C1, LSP1, IFI27, NKX2-1, PPP1R1C, RTL8B, ARHGEF38, CDH5, ERRFI1, SPRR3, GNPTAB, ACSL5, RRAGA, C1orf116, SACK1A, GRHL3, ADGRG7, DNAAF11, SLCO1C1, AQP6, CACNA1I, SOWAHB, TNFSF8, YBX2, AQP2, CYRIA, JAZF1, EDAR, ZNF165, WNT5B, AMY2A, NR2F1, ZNF404, VSX1, KIAA0040, DLG3, WFDC3, PLCZ1, USH1G, SYNE4, LRRC74B, GALNT5, CDHR4, LRRC10B, MUC22, RAB19, HOXC12, B3GNT6, DRP2, CD164L2, SLCO2B1, CGN, ATP8A1, THBD, PELI2, IL18R1, RPP25L, S100P, IL24, DDX25, TLE2, ZNF627, MARVELD3, KLHL6, ANKRD60, PCDH9, LANCL2, PIWIL4, PTPRU, SLC16A2, DNAJC15, F11R, CRYBG1, INPP5D, MYO1D, SPINT1, ACMSD

Column: 41420_2024_1892_MOESM1_ESM.pdf-2-TTYH1
Genes (90): SLCO2B1, SHROOM2, ZFP3, PSTPIP2, PAPLN, MEIOB, ATP6V1B1, TSNAXIP1, UPK2, NAT16, C1orf115, KRT83, LRRC56, ADAMTS14, FBXO17, ISL2, IL6R, CCDC170, KLB, ZNF528, LST1, SERPIND1, TRIB3, TMEM187, CELA1, LCA5L, DIO2, CRIP2, PTGR1, TMEM86A, GNGT1, HYAL1, YPEL1, MLXIPL, IFT46, ARHGEF25, HEATR4, CYP4B1, GCNT4, KLHDC1, SH2D3C, EPHX1, RHOBTB3, RIPPLY3, MYL9, TNNT2, CNTFR, SAMD9, NOVA1, SCN1B, IGFBP2, FES, WNT10A, COL4A3, PELI2, PKN3, AJUBA, RAB9B, CDKL3, ABCG1, LURAP1L, RDM1, TNNC2, LTC4S, F2RL2, TUBB8, BMPR1B, ZG16B, RAB3B, NOXO1, PMP22, CHRNA9, BEST1, TMEM270, FAM167B, HBG1, SCEL, TCF7L1, CTAG1A, AOC1, SOWAHA, LPAR6, BFSP1, PCDHB16, ADCY5, PCK2, DIRAS1, SRCIN1, ALDH3B2, PDGFRB

Column: 41420_2024_1892_MOESM1_ESM.pdf-2-PKIA
Genes (90): GPC4, ADAM19, CDCA7, LHFPL6, HOXB9, DAPP1, HPDL, EPB41L2, ZNF326, PLEKHF1, GLYCTK, SYT14, COL12A1, QPRT, GUCA2A, RCAN2, GCKR, NETO2, POU3F2, GPAT2, DAW1, CSF2, ANPEP, TRMT10A, KLK15, NMNAT2, NREP, INA, TMEM117, ATAD3A, CPAP, HS3ST1, SH3BGRL, TRMT61A, PIK3R1, FBP1, NOG, SLC1A3, COL6A2, GCFC2, CYP7A1, ALDH1A3, CEACAM6, RAPGEF4, NCAPG, ADORA2A, GNAT2, PARP8, TSSK2, AKAP7, CNN3, ESX1, PSME4, LETM1, WLS, CPLX1, IRAK3, PLXNA2, ESS2, BDH1, TNFSF12, NT5DC2, UST, SLC49A3, CDH23, MKI67, CST1, XYLB, CIITA, TIMP3, TRIP13, OR1A2, PWWP3B, ZNF665, SLC6A8, VNN1, CYCS, NUS1, FBN2, KRT13, EFNB2, HDX, FAM76B, BPGM, CYB561D2, PDSS1, LRRK1, ERI1, PDK1, NRIP3

Column: 41420_2024_1892_MOESM1_ESM.pdf-3-GAL3ST1
Genes (89): HOXD9, WIPF1, AK5, LIPJ, GLRB, RCN3, IL12A, DDX52, CYB5R2, SRPX, RASSF8, PGF, UAP1L1, KCTD12, MRPL45, WIPF3, GALNT1, LIMS2, SOCS7, CHST2, ANKRD62, RET, CYTIP, DES, ARHGAP40, ADPRH, SCD5, ICAM2, LRFN4, PRKN, SERPINF2, KRT34, NTMT2, KCP, RNF144B, SACK1C, CYP3A5, MYOM3, PCDHB11, CLDN1, RHOU, SULT1C2, IGSF10, PNCK, PTX3, SH3BP4, CFAP221, SERPINE2, CXCL8, ARF6, MCAM, WNT11, MIOX, RHOB, CRMP1, DOK7, PLA2G4C, HLX, SUGCT, DYSF, PPP2R2C, ACHE, SCNN1B, DUSP1, CA12, TUBB2B, FSTL1, ARHGEF40, IQGAP2, TLR4, RBM24, RASD2, AKR1B1, ITGAM, ANXA4, ZNF181, ECM1, RNF144A, SIRPB1, SMLR1, IL1A, PTPN12, LIMD2, ANK2, SPATA31H1, KDR, ADAM12, LACTB, ACSL6

Column: 41420_2024_1892_MOESM1_ESM.pdf-3-LCP1
Genes (89): TPPP3, FOS, GNE, SBK3, BLK, GSDMA, CCDC187, SERPINB3, IGFBP3, HMGA1, SULT1B1, P2RX7, NR5A1, LRAT, SLC16A14, SLC2A9, PDCD10, FBN1, ETV4, NT5DC4, DAZAP2, ADAMTS20, IGF2, SOCS2, TMEM70, SAMHD1, LURAP1, SLC25A47, STRADA, PDE6B, AMY1A, NTNG1, SPRY4, KIAA0319, ARF4, IFNA1, AQP3, GABRQ, HRCT1, ANK1, ACP7, NBPF6, B3GNT3, LRRIQ1, ACTRT3, DNAH6, F5, CACNA1D, TCHH, RERGL, CMPK2, BMP4, FAM81B, S100A1, MILR1, XKRX, NMNAT2, MAN1C1, FAIM2, KLRG2, AMY1B, KLHDC7B, LEMD1, PLD5, HEATR4, MMP10, MMP28, FUT2, LRP2, GPR143, PCDH7, USP44, DGKB, PLXDC2, EMP1, BICDL1, MRGPRX2, FREM2, OTOGL, CCL26, LPCAT2, WFDC13, ABCA12, SHC3, SH3BGRL, RORC, TEK, KCNF1, BMX

Column: 41420_2024_1892_MOESM1_ESM.pdf-3-DNAAF3
Genes (90): CGNL1, ATF6B, IFI27L2, ADGRG7, CALHM2, PCDHB11, TSSK3, VN1R1, PAGE2, SPATA9, GUCY1B1, SLC4A11, PLA2G10, L3MBTL1, GPKOW, CCDC110, MAPK8IP2, GABRB3, DRC3, IFI27, SLC7A11, CD72, TRIP11, KMO, CYP4F12, C1S, COL4A1, CNGA1, PRTN3, CRLF1, SLC60A1, COQ10A, PDE6A, SYT8, NPAS1, SMARCD3, DTX3, SLC9A1, LETM2, ADPRH, SYTL2, PRR16, C5, RHOXF1, SLAMF7, PNMT, PRAF2, CA12, CD36, TMC6, SCML2, CCL28, SIRT4, FBXW10B, COXFA4L2, ELAPOR1, CFHR1, NCF2, F8, NECAB2, FBXO2, NEK11, TIMP2, ZNF397, ELMO3, HCN4, RNF182, SPON2, PCDHB10, KRTDAP, SNX22, UPK3A, METTL27, GDAP1L1, SCIN, ZC3H6, CTSF, GP1BB, CD52, KCNJ12, SIDT1, NAT14, GLS2, TTYH2, LHX5, HMGCLL1, ASAP3, REM2, SMIM14, TMEM61

Column: 41420_2024_1892_MOESM1_ESM.pdf-3-IL23A
Genes (91): ALG14, SLC10A2, NANOS1, NDUFAF6, C3orf52, DSCC1, MMS22L, CMTM3, ADIRF, SPRY1, OSR1, IHH, GEN1, ZNF519, CMTM7, ITGB6, STMN3, NRG4, GRPEL1, DZIP1L, TMEM71, MELTF, MAB21L2, HMGCS1, MPHOSPH8, CST2, KDM4D, AKAP12, KRTAP19-2, FAM53A, SEH1L, FGF12, SQLE, ANKRD49, BRCA2, RIPK4, ZGRF1, HDAC2, LYAR, LOXL3, CLSTN2, ODC1, RAI14, GLUD2, A2ML1, ZNF677, PECAM1, HECA, AASDHPPT, GAS1, PNO1, KLHL18, SLC4A7, GABRP, CEACAM7, MCM10, TRMT10C, HSPH1, PRSS36, EPHB6, MAB21L4, KRT2, HSPA8, CKAP4, KIF7, TIMCC, TYMS, ZDHHC2, KLF9, MRM1, SLC18B1, ARFGEF3, GLUD1, PALD1, TMEM171, AK3, SLC2A13, SPG7, ATAD1, ICOSLG, TOMM40, NUDT15, CSF1, NIM1K, NCBP2, BRIP1, DOK3, E2F2, SHLD2, RFT1, SPDL1

Column: 41420_2024_1892_MOESM1_ESM.pdf-4-MPP4
Genes (91): MAGI2, ZNF473, CYP4Z1, KCNMA1, KLHL4, TMEM167B, TMEM74, RILP, FMNL1, TNFRSF9, SP140, ARMC9, AVPR2, WDR91, RUNDC3B, B4GALNT1, KIAA0930, MEGF6, TRIM36, COL13A1, ITPKA, EML1, COL4A2, CSRP3, SMOC2, GOLGA8F, DCLK2, ANG, COL5A1, HMOX1, TSPAN33, COL6A3, S100A3, CREB3L1, EGFL7, CD83, SPNS2, RFLNB, OLIG2, DGAT2, SIRPA, GPR63, IL1B, NFIX, CD177, LRRC61, TRIM9, INPP5J, ALX4, NECAB2, PNPLA3, SYTL5, GOLGA8M, BMP5, RASGRP1, MEFV, GPRC5B, ADAP2, ASGR1, GNG4, NNMT, HAVCR1, FAM221A, RSPO3, PLEKHH2, TRPV4, DLC1, KIF3C, COL16A1, COLGALT2, GMPR, ADAMTS6, FGF5, GP1BB, GPR137B, PDGFC, FNDC10, CPA4, SPX, GABARAPL1, HBEGF, CCIN, ARID5A, BRSK2, ASPHD2, CACHD1, SLC3A1, SHH, RRAGD, PIK3CD, NUAK2

Column: 41420_2024_1892_MOESM1_ESM.pdf-4-SPAAR
Genes (88): EDNRA, PPP1R1B, GPX2, PRSS8, SLFN12L, FGD3, PCSK1N, MMP1, PTPRN2, CD96, GJB7, RNF150, PADI4, RDH12, SCN4B, LHX9, PRRT4, SESN3, TMPRSS2, NLRP2, PPEF1, HSD17B2, PTPN22, SIGLEC10, ACTN2, MAP2, UNC5C, ISM1, BCL2L15, RBP1, P2RY6, SLC6A20, OAS2, MROH6, DPEP1, HMGN5, CYP2B6, RCOR2, SRPX2, SLC37A1, FOXR1, DENND2D, ST6GAL1, IGSF9, SCARA3, COXFA4L2, VGLL3, CEACAM16, ETV1, RAB11FIP4, SLC5A12, MALL, CKMT1A, MYLK2, PPP1R14C, LIPG, LSR, CACNA1A, EOMES, HPGD, CDC42BPG, KRTDAP, FUT3, FAM178B, MBOAT1, ARL4D, DMRT2, TMEM225B, ZC3H12B, HOXB9, GRB7, SLCO1B3, RNF217, GPRASP3, ZNF474, CDS1, IRF6, CD14, FAAH, PTK2B, LGI4, CAPZA3, SYNPR, ITLN2, SH2D4B, STEAP4, MPZL3, LAMC3

Column: 41420_2024_1892_MOESM1_ESM.pdf-4-FANK1
Genes (91): ZMYND12, ZFP82, CYP4X1, TTC21A, RBM43, ASPSCR1, KLC3, BCL2L14, DOCK11, ONECUT1, MITF, LRRC36, DDIT3, FOXD2, HTATIP2, BBS5, PRRX2, PARD6G, H2BC21, CERS4, KCTD6, ABCC2, HOPX, TGM1, HPD, TRIM7, TET1, DCP1B, CYP4F2, JSRP1, KAT14, KCNF1, ZNF544, IFITM3, L1CAM, GAA, AGR2, ANKRD46, LMCD1, TRIM46, ULBP2, KLF2, CORO2A, IL36RN, DLK2, KRCC1, TUBAL3, FGFR3, SEPTIN6, G6PD, TMC7, RNF112, IFT38, CDKN2C, ANXA9, KNDC1, GLIS1, GALNT18, KREMEN1, ALDOC, ARL4D, GLP2R, EPOR, F7, ARL11, FAM81B, ELMOD1, CLEC11A, PTPRR, VAMP1, LMO1, TEX19, CCDC136, CAMK2D, CDA, RBCK1, CLIP3, CLDN3, TMEM121, DKK3, EPS8L2, FOXN4, LY6D, SGCB, CCR10, LRRC75A, PRKAB2, TSC22D3, ZFP37, ABCA4, TMC4

Column: 41420_2024_1892_MOESM1_ESM.pdf-4-GDAP1
Genes (89): MACC1, MRE11, DCTPP1, NAA38, MCM3, MRPS30, RBFA, IL6ST, PTRH2, CHORDC1, SUV39H2, SPNS3, CDCP1, LCE1E, RTP4, MSX1, GNL3, NFE2L3, TRMT13, AQP2, CTSC, SESTD1, KRT32, MOGS, PUM3, SLC5A3, PXYLP1, NCF4, DCBLD1, IRAK2, IL7R, USP14, CORO2B, CABLES1, AHSA1, RAB42, PDE12, STEAP3, ZNF488, FKBP4, RFC3, FEN1, PAX6, FADS2, ZNF267, P2RY6, EREG, LRCH3, ZNF254, IFNGR1, S1PR2, COLGALT2, ITGA6, ZNF429, SLC35B2, C1orf174, COL13A1, SIK2, YKT6, SPANXA1, SASS6, ECHDC1, ZDHHC20, AMD1, HSPA14, GPX3, VSTM1, OPA1, KIF5B, ZNF71, CEACAM3, GDPD4, CANX, SSTR1, HAUS6, GPR75, CENPO, HDDC2, ARMCX2, PIGW, YES1, UBP1, CDC7, LCTL, SLC25A32, HSD17B7, KDM1A, PTPRJ, SACS

Column: 41420_2024_1892_MOESM1_ESM.pdf-5-TPTE2
Genes (90): GRIK4, ADM, FA2H, TSPAN2, FNDC11, POPDC3, PDE1C, HHIPL1, DNAI3, GLIPR2, SLC43A1, MATN3, CCRL2, DQX1, FSTL3, C9orf40, NCF1, DUSP9, P4HA3, FAM167B, S1PR5, GUCA1C, RPS27L, SPOCD1, JAM2, LMO4, TCF21, RASGEF1C, FGF14, COL6A2, CNKSR3, CAMK1, NYNRIN, OLFML3, ECM2, RWDD2A, SFRP4, SMTNL2, HRNR, ANO2, FARP1, MYEOV, GAREM2, CLYBL, RFPL4A, TNIK, LHX2, MOXD1, ETNK2, GPR153, CADM4, ELOVL5, GSTA4, ANKRD2, PPM1K, AKT3, TAGLN, CDHR3, OXCT1, DCLK1, GPRIN2, ADGRL3, AATF, FN3K, DLX1, SLC4A3, NTN3, SCN9A, SELENOM, MYH9, LCN10, F10, ASB18, CIMAP1D, PREX1, SLC38A4, TMEM132A, SCG2, XBP1, NPPC, OSR2, ACACA, GPR161, NLRP1, DYRK3, TTLL7, GGTLC2, TPK1, FABP1, VLDLR

Column: 41420_2024_1892_MOESM1_ESM.pdf-5-MAOB
Genes (89): FN1, CALHM3, OVOL3, PLA2G10, EPB41L4B, ARHGEF15, TSPOAP1, B3GAT1, ENTPD8, KCNK5, UNG, STAB1, JUP, MANBAL, IL12RB1, SMCO1, MMP2, CMTM4, GGT5, PLSCR2, TIMM8A, CYP1A1, IGFBP2, SIGIRR, NUP62CL, AGAP2, C9orf152, PLCH1, SPP2, TRPC4, PTGER4, CDHR2, TTC6, INTS6L, SLAMF7, MYH14, PDE5A, HYDIN, COL21A1, MISP3, SMPDL3B, C7orf57, ANXA9, APOL4, RAB41, MST1R, CCNI2, RARG, NPM2, PCSK6, LCK, SELL, KCNH2, CYP4F12, TNFSF15, SULT1A1, FIBIN, LAD1, FCGBP, CHRM1, KRTCAP3, SOX2, TRIM31, POTEC, CDH1, SH3TC2, PCSK5, KCNK3, KCNK1, PID1, CACFD1, BTC, EXPH5, FGD2, SPIN4, NKX2-8, COL3A1, FLRT3, RRH, VIPR1, ADCY8, SRRM4, SBSN, SBSPON, CTNNBIP1, RNF224, SH2D3A, MYO6, EIF5AL1

Column: 41420_2024_1892_MOESM1_ESM.pdf-5-HIPK4
Genes (91): TBC1D8B, ABCC3, CD70, RGL1, PBXIP1, PREX1, TTC23L, ACACB, ENTREP1, CPXM2, HS1BP3, STARD8, DSTYK, CELF5, ABCC4, CABCOCO1, ASCL2, USH1G, TESMIN, GADD45G, MOB2, PSG1, FUT1, CGB1, PRX, SPEF1, EPHX2, CDH15, FBXO15, DRC10, SNPH, DAPK2, CDSN, BBOF1, PEX12, IDNK, C9orf43, HSD17B4, SYNPO2L, PTPRH, LAS1L, CLU, MAFB, CACNG4, CEBPA, ACCS, ZNF81, ZNF524, EHD2, ZBTB45, ABAT, OR10A6, AGT, TXLNA, WDR45, DOK7, PDGFA, EFCAB6, FKBP6, FAAP100, AMDHD1, ANKK1, DCDC1, SELENOM, ZNF211, RGS11, GMPR, HDDC3, GJC2, CBX4, ZNF324B, CCDC106, FRMD4A, SLC35F3, MAN2A2, CD200, CPE, NUCB2, CPVL, UPK1A, LNX1, TRIM5, CFAP43, HYI, SCARA3, RILP, NEURL2, SLC67A1, KLK14, ZNF613, SSBP3

Column: 41420_2024_1892_MOESM1_ESM.pdf-5-OR2B11
Genes (87): CMSS1, ARHGDIB, FANCA, ATAD5, CFAP68, DDX39A, DCAF13, TMTC2, OR52I1, FOXM1, OTULIN, SUSD4, NUFIP1, TTLL12, MANF, GNAI3, BSN, IRAG1, KRTAP10-4, UBE2F, ZNF675, GOLIM4, MMEL1, DDX10, PARVB, TMEM126B, DHX34, HEBP2, HNRNPAB, DCUN1D5, SRI, C20orf141, PIGG, ALDH1B1, SAP18, NEIL2, CACYBP, POLR3G, ANKRD11, ERICH1, LAMA3, SVIL, MET, ART4, FFAR4, RANBP6, SMCO4, THUMPD2, PCSK5, PALMD, BARX2, TMEM41A, SRM, PMEPA1, CACNA1A, TREM1, SLC12A2, MAD2L1, SH3BP4, DROSHA, HAT1, TSPAN5, PLAGL1, PRPF38B, HYCC1, LARS2, EXOSC4, MRPL57, RNF168, AGPAT5, LRRC8D, MAT1A, OPA3, TBC1D21, OAT, ZNF143, SELENOW, RRP9, BLMH, E2F7, SRGAP3, CD274, SLC25A15, PGAM5, PKD1L1, KYAT3, KIAA1217

Column: 41420_2024_1892_MOESM1_ESM.pdf-6-NFAM1
Genes (91): HSPG2, GALNT9, CD7, LAMA1, HNF1B, APLP1, ALDH8A1, NMT2, AGPAT4, ABCA3, TRIM61, BEND4, GPR176, EFNA2, DUSP14, CTHRC1, TTYH2, GPR37, PLEKHA2, C17orf78, PLEKHG4B, B3GNT4, LIPC, ARK2C, FAM43B, ZNF843, ITGB8, TENM2, AIG1, DDI1, SLC2A10, ZNF439, PEAR1, SNX22, KANK1, TADA2A, NBPF8, SHANK1, ASTN2, GABRD, SHF, LRRC75B, ITGAL, TUBB4A, BICC1, PRDM7, CEMIP, COMMD8, TTL, CYP3A7, COCH, VAX2, SEMA4D, PLXND1, YWHAQ, DPYSL3, TDO2, SLC22A1, VPS37C, CLGN, SLC39A13, BOK, KIF12, ANPEP, CYP11A1, SCN3B, YWHAB, FBXO44, MRPS21, PPM1D, MPC2, CCDC85A, MED12L, SPATA31F1, PGBD5, GREB1, TP53I11, NKX3-2, ZIC2, LTC4S, RNASE2, COL18A1, FZD9, FRG2B, METRNL, PCBP3, ANXA8, EN2, ANKRD55, STEAP3, CDKL2

Column: 41420_2024_1892_MOESM1_ESM.pdf-6-GCHFR
Genes (90): CACNA1E, STARD6, ACTL7A, TSTD1, FIGNL1, PSMD10, MPP7, MGP, PLA2G4D, PIP5KL1, MYO5C, SLC34A3, MYLIP, IFI44, VTCN1, INA, DRC10, SLC6A9, ZFP36L2, ARHGDIB, KCNJ8, SPTB, UBR5, NCMAP, EFNB2, SACK1D, SLIT2, RBM11, KLF4, NTAQ1, CCDC148, SLC28A1, SAMD9L, TRIM10, TMCC3, PRRG2, CYP4F11, SYT8, ID1, TOX3, MYB, SLFN13, ISY1, NTN4, HSBP1L1, DGKA, ADGRD1, SYTL1, PDXP, FOXA1, SMC1B, FAT2, PRRX2, HPR, PODNL1, SPRY2, PRSS22, BRWD3, STMN3, CSF1, VSTM2L, STS, MAPKAPK3, GCK, POU3F2, PRSS3, AOC3, TRPV3, EXD1, CFAP70, EDA, SH3GL3, CRB3, USP17L1, LAMB4, LRRC66, RIPK4, RGS7, ZNF888, DCST2, CHCHD2, GRIN3B, TRIM46, RRM2B, PMP2, FAM199X, CDKN1A, JDP2, SOBP, HLA-DPA1

Column: 41420_2024_1892_MOESM1_ESM.pdf-6-SLC25A35
Genes (91): PSCA, CYP4F3, FLNC, SPA17, CCDC191, TXNRD2, NTN1, LENG9, TRIM34, IFT140, ESYT3, KALRN, GLRX, VTCN1, C1R, SLC26A11, CFAP70, FCSK, FAAH2, BCL7A, GULP1, IRX6, SUSD3, COL4A6, PSAT1, PCDHB4, BCAS1, CTSO, VPREB3, CERCAM, BCO1, MYOZ1, ZBED2, CBLB, CARF, ALDH3A1, MT1E, ZNF821, OTUD5, PRSS3, STING1, BTBD16, HOMER2, STXBP6, GRTP1, RAB40B, ATL1, PRPSAP1, ZNF774, SPTLC3, CALCR, SNAPIN, CEP120, NOS3, RNF113B, DLL3, CCDC22, KCNN1, IFI6, TNNI2, LRRC46, S100A3, PGLYRP4, SIGIRR, ACADS, PTPN21, PEX6, PDLIM1, NRG1, ABHD1, LRRC75B, RAB33A, COG2, FBXO24, TP53INP2, TMEM44, AK8, DNASE1, DCXR, ANKRD29, ADRB1, EMP3, AGA, MMP13, SDR42E1, SPINK2, ADSS1, ARMC9, RAP1GAP, NEK1, CYSTM1

Column: 41420_2024_1892_MOESM1_ESM.pdf-6-KRTAP1-5
Genes (91): IL20RA, SLC19A1, GCDH, NDUFAF4, H4C13, NASP, PNPT1, FAM3D, MASTL, HSP90AA1, UBA6, CAPN6, MCM4, KRTAP19-5, APOBEC3C, GFUS, DNAJA4, ING3, MALL, HGH1, GUCD1, CCNA2, RCL1, DNAJB1, AGPS, CHRNA5, ACTRT3, CLP1, PARPBP, FUZ, CCNC, IDI1, WFDC2, CTPS1, SOCS1, SLC25A16, PCYT1A, WDR1, TCF4, WAPL, MGAM, CCNE1, RNASEH1, TRAF2, CYP27C1, NARS2, SAP30, FAM107B, MCM5, AFG2B, OR4C3, QSOX1, TFF2, GGCT, AMPD2, CDC123, CENPC, FOSL1, CCR5, GRIN2D, CAPN7, MICU2, HTRA2, CHAF1A, TELO2, CCDC134, ZWINT, FAM90A1, IL4R, CHST4, A2M, MYEOV, C6orf15, SPR, SRMS, TMEM217, TRIM36, TMEM108, RNF26, B3GLCT, FKBP14, CHN1, PRIM2, EGFL8, BPNT2, AEN, MPV17L2, OXSR1, H4C9, LAP3, KRR1

Column: 41420_2024_1892_MOESM1_ESM.pdf-7-LPO
Genes (89): TGFBRAP1, STAT5A, PPFIBP2, SLC39A6, ABLIM2, EIF4E3, GFI1B, FAM184A, VTN, ZNF732, C10orf90, SLC25A30, TAS1R1, RSAD1, IDH2, FGL1, SMTN, RNF128, TTC7B, FHIT, BEST3, CDK6, FNDC8, SLC35E4, POLR2J, EPHA4, ZBTB46, C19orf38, AKR1B10, SYBU, PDIA2, ECHDC3, ADGRG5, BLVRA, CLDN14, CENPX, SLC23A1, KHK, VCAN, PDZK1IP1, DBN1, ACSL1, RCAN1, LIPI, ADAMTSL2, DNAJB5, MACROD2, OPLAH, C2CD4C, TRIM24, ZNF114, ARFGEF3, FGF8, APBA2, FTCDNL1, FAM171A2, PLCB4, MYOM2, BEGAIN, SH2B3, SLC26A9, CRB2, RND2, ADGRF5, PPP1R9A, NXN, ZFHX2, MYRF, NEXN, ACE2, SLC34A1, APPBP2, ARNT2, GRM6, SLC2A6, COL27A1, FAHD2B, KCNIP3, COQ10B, ISL1, PRKX, SLC26A5, SLC25A18, MN1, ADAMTS18, RAB9A, TRPC3, MVB12B, NPY4R2

Column: 41420_2024_1892_MOESM1_ESM.pdf-7-PTGS1
Genes (89): ACADL, SPATA6L, DSC2, FIBCD1, CNOT6L, LAMA2, BCAS1, SMIM22, COL4A6, PCDH11Y, TEKT5, TMEM45B, TTLL10, SLC39A11, C19orf81, BBOX1, GFRA1, HTR6, KLF5, RNF183, DENND1C, SERINC5, TBC1D8, SLC16A9, PKP3, DEPTOR, BIK, LMTK3, C9orf153, ASPN, PSPH, ANKS4B, TRIM15, UBE2W, IMPG1, RGS16, MME, KIF4A, RIPK3, PLEKHG1, GRB14, PGLYRP1, ZNF75D, ACSM6, GIMAP2, IL13RA1, SORBS1, PABIR2, HSD11B2, DBP, SERPINA3, SH3BGRL2, CHMP4C, NEUROD1, TH, ANKDD1B, ARPC5, HFM1, GBP4, AWAT2, ERVMER34-1, C1orf105, KPNA7, SMIM10L2A, SLCO1A2, RGS6, TRNP1, ITGA10, FRK, PLA2G2C, GRTP1, DNAH12, KRT19, KCNC3, NLGN3, LAMC2, CCDC196, IL22RA1, PCSK9, NRK, ZDHHC11B, SUSD2, FLRT2, KLHDC9, SMIM24, ZCCHC2, PGK1, HP, SORL1

Column: 41420_2024_1892_MOESM1_ESM.pdf-7-FAHD2A
Genes (90): NUAK2, CFL2, SLC68A1, H2BC26, CHST10, FAM20C, ADGRB1, IDH1, CDK14, FLRT3, OPHN1, TRIM52, HAPLN3, GNAZ, USP43, TMEM67, DNAAF19, FXYD4, AQP11, SELENBP1, COL4A5, MIMS2, MLLT3, SGSH, APH1B, TLR1, IGSF22, HEXD, GNG11, ZSCAN16, ZSCAN21, DYRK3, LYST, PCBP3, MLC1, PSORS1C1, C1QTNF3, TSEN15, SIRT3, ACTA2, WNT6, FAP, ALAD, EMC9, MYPN, ZNF669, NDRG4, MGLL, DEPTOR, S100A1, ALDH6A1, FAM50A, AS3MT, DNHD1, ODAD3, BTG2, STX2, RAPH1, POMT1, ZNF132, ZNF572, CUX1, S100A14, ECHDC2, CCDC57, C20orf96, NHLRC1, ANK3, C1orf216, SYT1, SLC2A9, ACOT13, TMOD1, FAM131A, RADX, ZNF549, ARMC12, GJB4, PRMT2, STARD10, ATP2B4, PLCD3, ASGR1, SPINK4, TUBGCP3, ACP3, AP4S1, KLHL41, RGS5, SMYD3

Column: 41420_2024_1892_MOESM1_ESM.pdf-7-ITGB1BP1
Genes (91): GDNF, MCEE, DDX49, PUS7, MED4, MAP3K20, PRELID1, TRAIP, RFC5, JRKL, LIG1, SUB1, GEMIN4, CLTB, BMPR1A, NFKBIZ, CSGALNACT1, POLE4, RAD51, S100A7, LTV1, SLC39A8, GLMN, TACC3, TRAF3, TRIM24, CDCA5, SORT1, DNAJC19, CDADC1, NIT2, SIMC1, EDEM3, GRWD1, RECQL4, ZFP36L2, CDC50A, NUDCD1, NUP35, DCBLD2, ANAPC4, TNIP1, PRKRA, MAP3K9, SLC26A9, SLC12A7, ZNF114, PERP, CISD1, GEMIN5, CCN1, NDC80, TCN1, IPO5, GABBR2, BCLAF1, POLR1B, BAG2, SIPA1L1, RHPN2, C11orf24, TMEM97, NFKBID, EXT1, DUSP2, POP1, AUNIP, C8G, EXOSC9, H4C4, NR2C2AP, HPRT1, XXYLT1, PINX1, B3GNT7, MAP4K4, TFAM, TFCP2L1, OSBPL3, METTL8, RASSF8, ANO1, RASL10A, ALG3, SLC25A46, SUCLA2, ZNF560, ABLIM2, TPRKB, THBS1, AFG3L2

Column: 41420_2024_1892_MOESM1_ESM.pdf-8-RGS9
Genes (91): TPST1, LEPR, TFEB, PPARG, ESAM, ST3GAL6, ADAMTS15, TPM1, KRABD3, ANKRD53, WWC1, ITGA2B, SNTB1, GATA6, INSR, RGS11, JUN, SLC30A4, FAM25A, CRYL1, SCOC, ANKRD33B, TRAF5, GABBR1, DOCK9, STXBP6, SPEG, PRKAR2B, CCDC192, LATS2, RELN, ADAMTS9, RBKS, CORO6, MMP11, NMB, TTC28, ANKRD54, SLC5A6, KRTAP4-1, ZNF566, NBEA, LHFPL2, BAG4, FADS3, DOCK4, SLC38A3, AKAP7, MAPK11, NUAK1, CPNE4, PHLPP2, PHOX2A, PCGF2, GNAZ, SLC46A2, NEO1, AASS, RPL29, KRTAP5-7, RUNX2, SLC35G2, GHDC, COL6A1, GPSM1, FTL, ARID5B, RAPGEF1, BRSK1, ADAM11, EPOP, NRBP2, RASSF2, RRAS2, DAGLA, ID3, SYNC, KIF13A, PDE11A, SOHLH2, ASPHD1, PDLIM4, PAM, ST3GAL5, CIB2, AMDHD1, IGF1R, CMPK1, PLXNA3, GK, PIM1

Column: 41420_2024_1892_MOESM1_ESM.pdf-8-STON2
Genes (89): C1QTNF7, FRMPD3, PCDH12, SERPINB1, PHACTR3, TMEM236, MAP2K4, CYP4F2, ARHGEF9, DNAI4, MTMR8, ANKRD24, GRHL1, ACVRL1, CCDC194, SEMA4B, SFTPB, SPATA17, FMN1, HID1, PHLDA2, PLEKHG6, NLRP9, ELOC, SIGLEC15, OPRM1, CAB39, ADRA1D, KCNH7, EFNB1, CIDEC, FAM237B, PRB4, CLEC18A, NR4A2, ACOT4, PYM1, ADH6, CIMAP1A, SMTNL1, CKMT1B, ZNF280A, FBP1, ALG13, WFDC1, TAOK3, HNF1A, TMEM255A, TEX35, MARVELD2, PIWIL2, SLC6A11, FGF1, PAK3, TERF1, ZPLD1, COL28A1, APOLD1, PIANP, KSR2, GARIN4, GSTO2, NCAN, LRRC19, CDKN2AIP, SYNPO2, CD274, NOXRED1, RAB27B, C10orf95, LGALS4, GALNTL6, TRMT2B, CATSPERG, RAB7B, BTBD19, THOC2, ICA1L, MYH15, LAT2, UPF3B, CNTNAP3B, ZNF730, SLC25A5, OAS1, STAT4, ZMYND15, PLXNA2, AVIL

Column: 41420_2024_1892_MOESM1_ESM.pdf-8-IZUMO1
Genes (91): TEPSIN, ANG, PLA2G4D, CPSF4, RIBC2, SERPINE2, UGDH, NEBL, ANKRD1, MORN4, ZKSCAN4, TNFAIP8, TTC5, JAML, CYRIA, KITLG, SNTA1, GAMT, CCDC88B, HLA-DMA, TM7SF2, FAM167A, MICAL1, GAB1, PRODH, NSMCE3, ENTPD2, HOXA10, ARHGAP33, C15orf40, VMAC, REEP2, GPR171, ADGRG1, PLXND1, CLIP2, SH2D6, ZNF461, MAFG, ALOX15, PEPD, DHDH, EPB41L1, RNF31, TRIM45, ACAD11, GSR, AP1G2, PTH2, IL21R, SPATA7, ZNF579, HAUS4, NRTN, MMP24, CCL17, NME3, CFAP263, ISG20, ST3GAL2, METRNL, CTF1, SOD3, USP40, TTBK2, HINT2, DDIT4, TMT1A, KLK5, GATA4, FZD1, ALDH3B1, ATP6V0D2, ANKFN1, ID4, FIBCD1, LAT2, VPS35L, HRG, FHIP2B, UCP2, ZNF578, DOK4, NINJ1, SP110, STX8, GFOD1, MYADML2, CAMK2B, PHGDH, CXXC5

Column: 41420_2024_1892_MOESM1_ESM.pdf-8-GJC1
Genes (91): ORC6, CDC42EP1, MCAT, MYO6, SSU72, P2RX5, SMYD5, DPH2, UTP15, HSF2, DCAF1, CEP76, SLC71A1, CYB5R2, JPH1, CLPTM1L, MDN1, THNSL1, NGB, DEPDC1, LAYN, CNIH2, EED, POLA2, CDC45, GLO1, PDGFD, DPH3, PROSER2, KPNA3, ATOX1, MCFD2, EBNA1BP2, APPL1, PDGFB, CNOT7, GJB3, H4C6, POLR3K, SSR3, TMEM14A, SS18L2, EIF5, ACKR3, RTKN, METTL21A, TMEM52, GNA15, PID1, FOXRED1, MSRA, TRPC3, NOC2L, EEF1AKMT1, TMEM35A, EPB41L4A, SLC32A1, LIF, DCAF16, CENPQ, PCM1, FERRY3, SPC25, ACP1, PSMA5, UBE2E1, DHX37, PDS5B, RAD54L, BTG3, CHCHD3, ADI1, SIGMAR1, SLC35C1, ATG5, ATP13A3, PPIA, TIMM8B, PTGR3, CPO, ABHD5, TCAF2, OTUB2, DYNC1LI1, TCP1, PHF3, HSPA5, POLE, PNP, SLC5A6, FSD1

Column: 41420_2024_1892_MOESM1_ESM.pdf-9-FHAD1
Genes (5): DOCK11, PRRG4, CXCR3, ADCY7, DNAAF3

Column: 41420_2024_1892_MOESM1_ESM.pdf-9-PPP1R35
Genes (5): CLIC4, KRABD4, ARID3A, AZIN2, PLSCR3

Column: 41420_2024_1892_MOESM1_ESM.pdf-10-KCNK7
Genes (6): MAGT1, SETD6, HCFC2, SMAD9, RUMY1, GAS2L3

Column: 41420_2024_1892_MOESM1_ESM.pdf-10-SENP8
Genes (6): THAP8, AHNAK, HIF1AN, PNKD, RALB, ALOX5

Column: 41420_2024_1892_MOESM1_ESM.pdf-14-LRRK1
Genes (31): OVCH1, CEP83, UST, C12orf42, PAK3, PNPLA7, TRIO, UTP6, ITFG2, PDK1, KIF15, ZGRF1, ERICH1, PPIH, KDM5D, MUC19, NUDT15, TRMT11, TTLL7, ESCO2, DUT, LCTL, CHEK2, HEATR9, MAN2B2, PDLIM3, PDSS1, TRMU, NPM1, SPATA13, IL36R
